Paper: PMC13606070
Gene lists read by software from the paper's tables and supplementary files (Rummagene). Names were converted to human gene symbols, whatever the organism studied; row order is not kept.

Column: v1.xml-Table_1-Gene
Genes (16): ADAMTS4, ALPP, COMMD7, CXCL8, CXCR4, IL1R1, IL2RB, ITGAL, MEFV, OLFML3, PDGFRB, STAT3, STAT5B, TGFB1, TMEM258, TNF
